Paper: PMC12198659
Gene lists read by software from the paper's tables and supplementary files (Rummagene). Names were converted to human gene symbols, whatever the organism studied; row order is not kept.

Column: CAM4-14-e70986-s001.xlsx-Supplementary_Table_1-Genes_Associated_with_miR-21_in_Human_Breast_Cancer
Genes (54): ABCA1, ABCC4, ABCC5, ABCG2, AGO2, ANKRD46, AR, BAX, BRCA1, BRCA2, CASP3, CASP9, CCNB1, CD24, CD44, CDC25A, CDK1, CDK2, CDK4, CDK6, CSF1, EDNRB, EIF4A2, ERBB2, ESR2, FASLG, HIF1A, IL6R, KDR, LPAR1, MAT2A, MMP1, MMP13, MT-CO1, MT-CO2, PARP1, PGP, PIK3R1, PTPN9, RRM2, SECISBP2L, SMAD2, SMAD3, SPRY1, SPTBN1, STARD13, STAT3, TIMP3, TP53, VEGFA, WNT11, ZEB1, ZNF132, ZNF367

Column: CAM4-14-e70986-s003.xlsx-Supplementary_Table_2-Protein-Protein_Interaction_Networks_Regulated_by_miR-21_in_Human_Breast_Cancer; CAM4-14-e70986-s003.xlsx-Supplementary_Table_2-Unnamed_2
Genes (48): ABCA1, ABCB1, AGO2, AKT1, AR, BAX, BCL2, BRCA1, BRCA2, CASP3, CASP9, CCNB1, CD44, CDC25A, CDK1, CDK2, CDK4, CDK6, CSF1, EIF4A2, EPCAM, ERBB2, EREG, FASLG, HIF1A, KDR, MAPK1, MMP1, MSH3, MT-CO1, MT-CO2, NFKB1, NRP2, PARP1, PDCD4, PIK3CA, PIK3R1, PTEN, RRM2, SMAD2, SMAD3, SPRY1, SPTBN1, STAT3, TIMP3, TP53, VIM, ZEB1

Column: CAM4-14-e70986-s002.xlsx-Supplementary_Table_3-Unnamed_2
Genes (247): AARD, ADGRB2, AGR2, AGR3, AKR7A3, ANLN, ANTKMT, ANXA9, ARNT2, ASF1B, ASPN, ATAD2, ATP2A3, AURKA, AURKB, B4GALNT4, BGN, BICDL1, BIRC5, C19orf33, C1QTNF6, C5orf46, CA12, CACNG4, CAPN13, CAPS, CBX4, CCDC167, CCDC74A, CCNA2, CCNB1, CCNB2, CCNF, CDC20, CDCA3, CDCA5, CDCA8, CDK1, CDKN3, CENPF, CENPM, CENPU, CEP55, CFB, CKS2, COL10A1, COL11A1, COL1A1, COL1A2, COL5A1, COL5A2, COMP, COMTD1, COX6C, COXFA4L3, CPB1, CRABP2, CREB3L1, CRIP1, CST1, CTHRC1, CTXN1, CXCL10, CXCL17, CXCL9, DBNDD1, DEGS2, DNAJC12, DPP3, E2F1, ECE2, ECM1, ECT2, EEF1A2, EFNA3, EPN3, ERBB2, ESPN, ESR1, EZH2, FANCI, FAP, FBXL16, FBXL6, FGD3, FN1, FOXA1, FOXM1, GATA3, GDF15, GFUS, GINS2, GJB2, GPRC5A, H1-2, H2AC18, H2AC25, H2AX, H2BC12, H2BC21, H2BC5, H4C11, H4C14, H4C8, HMGB3, HOXC10, HPN, IER5L, IFI27, IFI6, IGSF9, INHBA, IRF7, ISG15, JPT1, KCNK1, KIF11, KIF20A, KIF23, KIF2C, KIFC1, KIFC2, KLHDC9, KPNA2, KRT16, KRT19, KRT8, KRT81, LAGE3, LAMP5, LEF1, LLGL2, LMNB1, LRG1, LRRC15, MAD2L1, MAPK8IP2, MATN3, MCM2, MCM4, MCRIP2, MELK, METRN, MFAP2, MIEN1, MIF, MISP, MKI67, MMP11, MMP9, MRPS30, MUC1, MX1, MYBL2, NAT1, NAT14, NEK2, NHERF1, NICOL1, NME1, NPNT, NPY1R, NUF2, NUP210, NUSAP1, OAS2, OLR1, PAFAH1B3, PAQR4, PBK, PCLAF, PIERCE1, PITX1, PKIB, PKMYT1, PLAUR, PLK1, PMAIP1, PODXL2, POSTN, PRC1, PRR15, PTK6, PTTG1, PYCARD, PYCR1, PYCR3, RACGAP1, RAMP1, RHPN1, RMI2, RNASEH2A, RRM2, RSAD2, S100A14, S100A8, S100A9, S100P, SACK1H, SBK1, SDC1, SDS, SIAH2, SLC16A3, SLC33A2, SLC39A4, SLC39A6, SLC44A4, SLC50A1, SLC52A2, SLC7A5, SORD, SOX12, SPAG5, SPP1, SQLE, STARD10, STMN1, SULF1, SUSD3, SUSD4, TACC3, TESMIN, TFF1, TFF3, TJP3, TK1, TLCD1, TMEM132A, TOP2A, TPD52, TPRN, TPX2, TRIP13, TROAP, TSPAN1, TUBB3, TYMP, TYMS, UBD, UBE2C, UBE2S, UBE2T, UNC5B, ZG16B, ZNF703, ZWINT

Column: CAM4-14-e70986-s002.xlsx-Supplementary_Table_3-Unnamed_7
Genes (247): ABCA6, ABCA8, ABCA9, ABCC9, ACACB, ACKR1, ACSL1, ADAM33, ADAMTS1, ADAMTS5, ADH1A, ADH1B, ADH1C, ADIPOQ, ADRB2, AK5, AKAP12, AKR1C1, AKR1C2, AKR1C3, ALDH1A1, ALDH1L1, ALDH2, ANGPTL1, ANK2, ANKRD29, ANXA1, AOC3, AOX1, APCDD1, AQP7, ATF3, ATP1A2, BBOX1, BHMT2, BTNL9, C14orf180, CA4, CAV1, CAV2, CAVIN2, CCDC3, CCDC69, CCL14, CCL21, CCL28, CD300LG, CD36, CDO1, CES1, CFD, CHL1, CHRDL1, CIDEA, CIDEC, CLDN11, CLDN5, CLDN8, CLEC3B, CLMP, CNN1, CNTFR, COL17A1, COX7A1, CPED1, CRYAB, CX3CL1, CXCL12, CXCL2, DDR2, DEPP1, DGAT2, DMD, DNASE1L3, DOCK11, DPT, DST, EBF1, ECM2, ECRG4, EDNRB, EGR1, EGR2, EGR3, ENPP2, ENTREP1, FABP4, FAM107A, FAM13A, FAM89A, FAT2, FGF1, FGF2, FHL1, FMO2, FOS, FOSB, FXYD1, FZD4, G0S2, GABRE, GALNT15, GCOM1, GGTA1, GHR, GLYAT, GNAI1, GNG11, GPAM, GPC3, GPD1, GPIHBP1, GPR146, GPX3, GSN, GYG2, HAS3, HBA1, HBA2, HBB, HCAR2, HLF, HOXA5, HSPB2, HSPB6, HSPB7, IGF1, IGFBP6, IGSF10, IL33, IL6, INMT, ISM1, ITGA7, ITIH5, ITM2A, KCNIP2, KCNMB1, KIT, KLF4, KLHL13, KLHL29, LDB2, LEP, LEPR, LGALS12, LIFR, LIPE, LMOD1, LPL, LRRN4CL, LYVE1, MAMDC2, MAOA, MATN2, MCAM, MEDAG, MEOX1, MEOX2, MFAP4, MGLL, MMD, MME, MMRN1, MRAP, MRAS, MT1M, MTARC1, MTURN, MYH11, MYLK, NDRG2, NNAT, NPR1, NPR3, NRN1, NSG1, NTRK2, OGN, OXTR, PALM2AKAP2, PALMD, PAMR1, PCK1, PCOLCE2, PDE2A, PDK4, PDZD2, PGM5, PI16, PID1, PIGR, PLAC9, PLIN1, PLIN4, PLSCR4, PPARG, PPP1R12B, PPP1R1A, PRKAR2B, PTN, RBP4, RBP7, RDH5, RERGL, RGS2, RSPO3, S100B, SAA1, SAA2, SAMD5, SCARA5, SCN4B, SEMA3G, SFRP1, SIK2, SLC19A3, SLC29A4, SLIT3, SOD3, SORBS1, SPRY2, SRPX, SVEP1, SYNE3, SYNM, SYNPO2, TCEAL7, TF, TGFBR2, TGFBR3, THRSP, TIMP4, TMEM100, TMEM37, TMTC1, TNS1, TNXB, TP63, TRARG1, TSHZ2, TSPAN7, VEGFD, VIT, WASF3, ZBTB16, ZFP36
